Gene lists read by software from the paper's tables and supplementary files (Rummagene). Names were converted to human gene symbols, whatever the organism studied; row order is not kept.

Genes (9): OSM NGF TFF2 IL17A VEGFA IL6 IL22 TSLP IL31
Column: fimmu-14-1301817.nxml--Pruritogen
Caption: within PN lesions (1), including cytokines, neuropeptides, extracellular matrix proteins, and vasculogenic mediators ( **Table 1**)  Non-histaminergic itch mediators and their cognate receptors and channels in prurigo nodularisIL-4, IL-13IL-31OSMIL-17IL-22TSLPIL-6PeriostinSPCGRPCortistatinNGFVEGFET-1

Paper: PMC10701428
